Paper: PMC5567309
Gene lists read by software from the paper's tables and supplementary files (Rummagene). Names were converted to human gene symbols, whatever the organism studied; row order is not kept.

Column: 41598_2017_9393_MOESM2_ESM.xls-Table_details-Unnamed_9
Caption: Supplementary Datasets
Genes (226): KRT2, UPK2, MAPK3, PRELID3B, KBTBD3, COL11A2, VPS37B, COL22A1, COL6A1, COL17A1, CD84, SERPINA1, IGFBP7, STOM, PMM2, TPI1, ACTB, CNDP2, PDE2A, SPAST, CD300LG, CNN3, PPARD, KIF12, IDH1, CNP, ZNF160, OLIG2, BROX, AMBP, PPP2R2A, GC, DPP4, IST1, SLC12A3, CRMP1, CD59, CD44, TSG101, ITM2B, LGALS3BP, CP, NHLRC3, CRISP1, NAGLU, PIK3IP1, MYH9, ANXA6, APOA1, PROM2, CHMP1B, EHD1, DDAH2, CLTCL1, GAPDH, COL4A4, FLOT1, HBD, ARHGEF7, SYNE2, AK5, HLA-A, EPS8L2, GNAI1, ALB, SDCBP, APOD, GP2, RAB35, UMOD, VASN, AGRN, GGT1, PROM1, EXOSC3, GRAP2, KRT1, GNB2, ACTA1, ASB13, GPRC5A, EHD4, PDCD6IP, RAP1A, APOC4, SERPINC1, GNAI2, RCL1, IGFALS, PVR, ENO1, GPRC5B, ZNF155, MACF1, JUP, RAB14, A2M, CST3, MME, HP, CFL1, RAB3A, PGLS, KLK1, SERPINF2, ANPEP, F2, IGF2, RAB5C, S100A7A, ALDOB, SCGB1A1, MASP2, CDH1, VTA1, COL15A1, FN1, RAB27B, GAPDHS, VPS4B, GNB1, KNG1, PGK1, LTBP4, NDUFS3, EEF1A1, LRP2, RAB10, HSPG2, ACP3, GSTP1, CHMP5, POTEF, HSPA6, RASD2, CTNND2, PCDH1, APOA4, SMIM24, COL11A1, NECTIN4, AFM, CCT8, CTSB, C4A, YWHAE, ACTG1, TTR, IL17RE, TFF2, SHISA5, TXNRD1, AZGP1, CHMP4B, TUBA1C, CD55, PIK3R3, HMCN1, INSR, TNFAIP3, GNA11, POLD4, C3, EIF2S2, HBA1, TFF1, ALDOC, CUBN, CKB, EPRS1, HBB, B2M, SOD3, SERPINA3, TGM4, YWHAG, ACE, RAB8B, PFN1, AMY2A, PAICS, TF, EZR, GLB1, HBE1, NUP107, MYH8, EGF, XPNPEP2, ANXA1, BASP1, SFXN1, LAMP1, ZNF324, PSAP, SCARB2, ATP6V1A, SORD, NAPSA, C7, RNASE2, EPS8, VTI1B, A1BG, AQP2, CBR1, SERPING1, YWHAQ, PIGR, ENPEP, ITIH4, SERPINA5, RBP4, CA2, LDHB, ZNF221, MITD1, DPEP1, KRT9, ABCB1, AOC1, HSPA1L, CA1, LGALS4, CYBRD1, SIPA1

Column: 41598_2017_9393_MOESM2_ESM.xls-Table_S2_Approach_1_input-Unnamed_3; 41598_2017_9393_MOESM2_ESM.xls-Table_S3_Approach_2_input-Unnamed_3
Caption: Supplementary Datasets
Genes (222): GGT1, PAICS, TSG101, GNB1, SCARB2, ACTG1, EHD4, PSAP, LDHB, CNN3, CHMP4B, NAGLU, ZNF221, MYH9, POTEF, CRISP1, MACF1, OLIG2, SERPING1, PROM1, SHISA5, RNASE2, EPRS1, ALB, COL17A1, NHLRC3, PIK3IP1, UPK2, AGRN, INSR, GNA11, AMY2A, SOD3, PVR, MAPK3, SERPINC1, HLA-A, GAPDH, AFM, GC, PDE2A, DPEP1, ALDOB, KIF12, GP2, APOD, ALDOC, CNP, SIPA1, IST1, HSPA1L, EGF, SMIM24, SPAST, S100A7A, APOC4, CYBRD1, VTA1, COL11A2, CD55, HBE1, ZNF160, C4A, BASP1, DDAH2, RAB3A, PRELID3B, RAB8B, SERPINF2, HSPG2, IGFALS, MASP2, CTNND2, MYH8, GAPDHS, CDH1, HP, BROX, EEF1A1, SERPINA1, RCL1, CD84, RAB27B, TXNRD1, XPNPEP2, CUBN, SERPINA3, SORD, APOA4, ASB13, RBP4, KRT9, EIF2S2, APOA1, CRMP1, CA1, EPS8, PFN1, FLOT1, POLD4, CLTCL1, RAP1A, CNDP2, C7, PGK1, C3, PGLS, GPRC5B, PPARD, COL22A1, SYNE2, IL17RE, PMM2, LGALS4, EZR, TPI1, SCGB1A1, AK5, ARHGEF7, F2, LGALS3BP, PDCD6IP, NECTIN4, GNAI1, ENPEP, YWHAE, KNG1, CTSB, AZGP1, ACE, CA2, MME, ITIH4, PIGR, TFF2, A2M, TF, CBR1, RAB10, EHD1, RAB35, TFF1, COL15A1, VPS37B, ANXA6, CCT8, CP, SFXN1, NAPSA, FN1, IGF2, GLB1, VASN, VPS4B, GPRC5A, ANPEP, CD44, HBD, COL11A1, RASD2, A1BG, CHMP1B, TTR, KBTBD3, ZNF324, HBA1, KLK1, ENO1, RAB5C, AQP2, GNB2, CHMP5, ABCB1, B2M, YWHAQ, CD59, VTI1B, EPS8L2, HBB, ITM2B, SERPINA5, HMCN1, EXOSC3, ACTB, PPP2R2A, AOC1, PROM2, ACTA1, KRT1, KRT2, LAMP1, STOM, PIK3R3, GSTP1, TUBA1C, TGM4, AMBP, CD300LG, JUP, IGFBP7, LTBP4, GNAI2, GRAP2, CFL1, TNFAIP3, MITD1, SLC12A3, YWHAG, RAB14, ZNF155, IDH1, COL4A4, SDCBP, ATP6V1A, ANXA1, ACP3, NUP107, CKB, LRP2, PCDH1, NDUFS3, HSPA6

Column: 41598_2017_9393_MOESM2_ESM.xls-Table_S7_Multi-step_assessment-Unnamed_2
Caption: Supplementary Datasets
Genes (223): CTSD, JAM2, PLEK, C1QB, VAV1, COL5A1, PSEN2, CD63, EPHB2, WDR1, IL2RG, SHC1, ICAM1, GZMH, AKT1, C8G, COL4A2, CLTA, LIMK2, VPS25, PROCR, FYN, PTPN1, MMP7, PRKCH, EFNA4, ITGB3, PPIB, ICAM2, PDPK1, ITGAM, TGFB1, TBXA2R, PRKAG1, FCER1G, PPBP, RAPGEF4, MSR1, COL1A2, SEC31A, PAK2, ARRB2, RAC2, CD36, LAMP2, MYH11, VCL, GAB2, ITGA8, CRK, CALM1, MYL9, GNG10, P4HB, F13A1, TUBA4A, GNG11, FTH1, GRB2, COL6A2, AP2S1, FCN3, COL21A1, LYN, MMP2, ITGA5, GAS6, DGKZ, ARFGAP1, ALDOA, AP1S2, CHMP2A, ARPC4, SNX2, MARCO, ACTN4, ITGB2, EPHB4, SEC13, CD47, ARPC5, GNG2, F12, COL16A1, SEC23A, ACTR3, APP, GP9, THBD, STAB1, SNF8, YWHAZ, DGKA, RAB13, SERPINE2, TXNDC5, RAPGEF3, VPS37C, CRTAP, COL3A1, ITGAE, COPB1, COL1A1, TIMP1, LOXL1, CTSZ, ACTR2, CLU, ARPC2, STXBP3, ARPC1A, CDC42, ITGB6, MAPK14, HBA1, JAM3, PRCP, ATP6AP2, M6PR, PAPPA, VAMP8, APOL1, GP1BB, ADAM10, HRAS, SORT1, CSF2RA, YWHAH, GNA14, C1R, SEC24C, GJA4, SNAP23, PLOD1, IGFBP5, RASGRP2, PRKCB, LAMC2, HSP90B1, AP1S1, ITGB1, CHMP2B, RHOA, GJA5, SRGN, CD46, LCP2, ITGAX, GNAQ, LAT, RHOG, GNA15, UBB, RAB8A, RAB4A, MGLL, RAB11A, ARPC3, IGFBP6, ITGA3, UBC, IL3RA, FCN1, GP6, NCK2, SPARC, KDR, CALR, CTSS, VEGFC, CHMP6, MYO6, ITGAV, TIAM1, CFD, FLNA, COL4A1, C2, ACTN1, PLOD2, CHMP4A, CPD, EFNA1, CSK, MYO5A, LOXL2, VPS37A, C1QA, ITGB5, YWHAB, PPIA, JAK1, PF4, TPD52L1, CD151, SPP1, MYL6, PLA2G4A, CD163, AP2B1, SFN, F8, COPE, CAP1, EXOC7, COL6A3, BMP1, HGF, C1S, ITGA2B, TFPI, F11R, RHOQ, COL5A2, C1QBP, CALU, FBN1, VAMP7, GNG5, STX4, CSF2RB, F5, CFB

Column: 41598_2017_9393_MOESM2_ESM.xls-Table_S8_Shortlisted_proteins-Unnamed_2
Caption: Supplementary Datasets
Genes (68): KDR, CSF2RB, EFNA1, PAK2, C1QB, COL1A2, WDR1, JAM3, HRAS, ALDOA, MAPK14, PRKCB, ACTN1, PDPK1, CALM1, ACTR3, GAS6, GNG2, VAV1, FYN, PTPN1, CAP1, FTH1, PLOD2, GAB2, COL21A1, GNA14, TIAM1, YWHAZ, CRK, GNAQ, COL1A1, ARPC5, HSP90B1, LIMK2, AKT1, CD47, IL3RA, ADAM10, ARPC2, JAK1, CTSS, ACTN4, GNG11, SHC1, SPARC, BMP1, GRB2, F11R, ITGA8, NCK2, CD151, GNG5, F8, RHOA, COL6A2, ACTR2, PRKCH, MMP2, ARPC1A, COL4A1, CTSZ, STAB1, PLA2G4A, PRCP, EFNA4, SPP1, ATP6AP2

Column: 41598_2017_9393_MOESM2_ESM.xls-Table_1_Full_dataset-Unnamed_3
Caption: Supplementary Datasets
Genes (18): AFM, PSAP, C3, ALB, A2M, C4A, SERPINC1, HP, CA1, SERPINA3, GC, CP, IGFBP7, AZGP1, F2, APOA1, SERPINA1, FN1

Column: 41598_2017_9393_MOESM2_ESM.xls-without_plasma_input-Unnamed_3
Caption: Supplementary Datasets
Genes (85): ZNF155, PMM2, MACF1, PPP2R2A, VASN, TFF2, KRT2, SYNE2, AGRN, AK5, CD44, LTBP4, KLK1, OLIG2, CA1, CLTCL1, TFF1, KBTBD3, APOD, MAPK3, S100A7A, COL4A4, UMOD, CCT8, VTI1B, ALDOC, ASB13, TNFAIP3, ITIH4, TXNRD1, RBP4, SPAST, CUBN, GRAP2, PPARD, DDAH2, COL6A1, ACTA1, CTNND2, ANPEP, POLD4, RNASE2, GP2, CDH1, SOD3, ZNF160, CHMP1B, CRISP1, CNN3, AMBP, EPRS1, ZNF324, NDUFS3, ZNF221, SDCBP, IGFBP7, SCGB1A1, PIK3R3, PSAP, HSPG2, EXOSC3, EIF2S2, NUP107, AMY2A, LGALS3BP, CD300LG, PRELID3B, HMCN1, RAB35, PDCD6IP, C7, PAICS, CRMP1, ARHGEF7, RCL1, SFXN1, MYH8, KRT1, HLA-A, PDE2A, EGF, PGLS, NHLRC3, SHISA5, B2M
